Paper: PMC13432860
Gene lists read by software from the paper's tables and supplementary files (Rummagene). Names were converted to human gene symbols, whatever the organism studied; row order is not kept.

Column: KVIR_A_2707880_SM1626.xlsx-Vero-ko-lib-PEDV-1-Unnamed_1
Genes (52): ABCA9 ANKRD46 ANXA1 ARAF ASB7 ASMTL ATP2A3 BEGAIN CATSPERT CDS2 CMKLR1 COG7 CSRP1 DRG2 ELAC2 FAM178B FBXL7 FBXW4 GPR12 GPR183 GREB1L HAAO HNRNPA0 HOMER3 HTR1A JAGN1 KLF12 LRRC46 MBD1 MPV17L2 NCMAP NHSL1 NKRF OR5AK2 PLCL1 PTGS1 RNF152 SH3YL1 SLC30A1 SLC46A2 ST6GAL1 TMEM201 TMEM41B TNFSF8 TRIP12 TWIST2 UHRF2 VMP1 VPS18 VPS33A ZNF24 ZNF660

Column: KVIR_A_2707880_SM1626.xlsx-Vero-ko-lib-PEDV-2-Unnamed_1
Genes (56): ADAMTS8 ADAMTSL5 ANXA1 APOL4 ASB18 ASB7 ATP2A3 AVP BEGAIN CATSPERT CD84 CDS2 CDYL2 CHST15 CRPPA DRG2 EML1 EZH1 FAU FBXL7 FZD2 GPR183 GPR65 GREB1L HLA-DOB HOGA1 HOMER1 HOMER3 HTR1A JAGN1 LY6L MKRN2 MPV17L2 NAPSA NDUFA5 OR5AK2 P3H1 PAF1 PLCL1 PPP1R10 PRR5 PTPN9 RACK1 RSPO1 SLC30A1 SNX10 SPINK9 TMEM201 TMEM41B TNFSF8 UNC5CL UPK1A VMP1 VPS18 ZBTB38 ZNF281

Column: KVIR_A_2707880_SM1626.xlsx-Vero-ko-lib-PEDV-3-Unnamed_1
Genes (57): ADAMTSL5 ADCK2 ASB18 C8orf82 CATSPERT CD84 CDS2 CDYL2 CHST15 CRPPA DLK2 EML1 ETHE1 EZH1 FAU FBXL7 GATB GPR183 GPR65 GPRASP2 GREB1L HOGA1 HOMER1 HOMER3 JAGN1 JKAMP LY6L NAPSA NKRF OR10W1 OR56A1 OR5AK2 PABPC1L PAF1 PLCL1 PPP1R10 PRR5 PTPN9 RSPO1 SF1 SLC30A1 SNX10 TAS2R13 TBC1D13 TCF12 TMEM201 TMEM41B TNFSF8 UNC5CL UPK1A VASP VMP1 VPS18 VPS51 ZNF281 ZNF660 ZSCAN26
